Paper: PMC7349567
Source: Rummagene, which extracts columns of genes from supplementary tables. Genes are given as human symbols even where the study used another organism, and not in the table's order.

Column: cells-09-01505.nxml--Molecule
Genes (8): EGFR, HMOX1, FANCD2, HSPB1, SAT1, DPP4, BAP1, ACSL4
